Paper: PMC6391493
Gene lists read by software from the paper's tables and supplementary files (Rummagene). Names were converted to human gene symbols, whatever the organism studied; row order is not kept.

Column: 41598_2019_Article_39205.nxml--Acclimation_time_days
Caption: Before test JSCs were acclimated in **1**  Design of the gradual acclimation scheme for the long-term LS stress testSetting salinity (ppt)D1D2D3D4D5D6D7D8
Genes (5): ACKR2, DIO2, DIO3, MAB21L3, UBA7
